Paper: PMC12640030
Source: Rummagene, which extracts columns of genes from supplementary tables. Genes are given as human symbols even where the study used another organism, and not in the table's order.

Column: mmc1.pdf-0-Downregulated_in_treatment_serum
Genes (69): ACAA1, ACADVL, ACTG1, ANGPTL4, ANXA1, ARRDC4, ASL, BOLA2B, C8orf33, CAP1, CD2BP2, COTL1, CSRP1, CTPS1, DESI1, DOCK7, DYNLL1, EDF1, EDN1, EIF4A1, EIF5A, FARP2, G0S2, GFUS, GRPEL1, HBEGF, HILPDA, HMOX1, HSPA8, ID1, IGFBP3, KLF10, KRT18, KRT34, MOK, MT-CO2, MT-CO3, MT-CYB, MT-ND3, NNMT, NQO1, NRCAM, ORMDL2, PDK4, PECR, PLIN2, PNMA2, PPP2R1A, PSMA5, RPL22L1, RRAGA, S100A10, SPTLC2, SRSF2, TAGLN2, TPM1, TPM3, TRA2A, TRIT1, TUBA1A, TUBA1B, TUBA1C, TUBA4A, TUBB2A, TUBB3, TUBB4B, TUBB6, TXNIP, VARS1

Column: mmc1.pdf-1-Upregulated_in_treatment_serum
Genes (53): AHR, ANKRD1, ANKRD13C, C5orf24, CBLB, CCNI, CD109, CXCL14, CYRIA, DOCK9, FGF23, GNPDA1, GON4L, GPM6A, GUCY1A2, HERC5, IGFBP7, ITGB1, JMJD1C, KLHL13, LCP1, LRATD2, LSAMP, MME, MT1F, NCAM2, NEUROD2, NIBAN1, NIPAL4, NOMO2, OSTM1, OXTR, PDP1, PLAU, PLD1, PPARA, RAB11FIP4, RASEF, RASGRP3, SLAIN2, SNTB2, SORT1, STAT5A, TERT, TGFBR3, TIMELESS, TMEM86A, TSC2, TUT7, VTI1A, ZBTB20, ZNF302, ZNF516

Column: mmc1.pdf-2-Downregulated_in_remission_serum
Genes (35): ANGPTL4, CACYBP, CAP1, COTL1, CSRP1, CTPS1, CYCS, EIF2S1, EIF5A, FKBP4, GAPDH, GRPEL1, HMGA2, HSPD1, ITGB1BP1, KRT18, KRT19, LGALS1, LOX, MOK, MT2A, NQO1, ODC1, PLIN2, PLP2, PSMD2, RRAGA, TACC1, TUBA1B, TUBA1C, TUBB3, TUBB6, TXN, TXNRD1, UBASH3B

Column: mmc1.pdf-3-Upregulated_in_remission_serum
Genes (6): CD109, HSPB8, IGFBP7, KIF5B, LRATD2, RNF144B
